Paper: PMC3990730
Source: Rummagene, which extracts columns of genes from supplementary tables. Genes are given as human symbols even where the study used another organism, and not in the table's order.

Column: ppat.1004069.pdf-0-Unnamed_0
Genes (21): B3GAT1, BCL6, BMI1, CCR7, CD27, CD28, CXCR3, EOMES, GFI1, ID2, IL2RA, IL7R, ITGAL, KLF2, KLRG1, MBD2, PRDM1, SELL, SPN, TBX21, XBP1

Column: ppat.1004069.pdf-0-Unnamed_1
Genes (30): AP3B1, CSPG5, CTSC, EBAG9, GNLY, GZMA, GZMB, GZMH, GZMK, IQGAP1, JAKMIP1, LAMP2, LYST, M6PR, PRF1, RAB27A, SMPD1, SNAP23, SNAP25, SRGN, STOML2, STX11, STXBP2, SYTL1, SYTL2, TFF1, TRIP10, UNC13D, VAMP7, VAMP8

Column: ppat.1004069.pdf-0-Cytokines_and
Genes (47): CCL18, CCL20, CCL3, CCL4, CCL5, CCL7, CSF2, CX3CL1, CXCL10, CXCL11, CXCL5, CXCL8, CXCL9, FASLG, IFNA1, IFNB1, IFNG, IFNL1, IFNW1, IL10, IL12A, IL13, IL16, IL17A, IL17D, IL17F, IL18, IL1A, IL2, IL22, IL26, IL3, IL4, IL5, IL6, IRF4, LTA, LTB, MIF, OSM, SPP1, TGFB1, TNF, TNFSF11, TNFSF14, XCL1, XCL2

Column: ppat.1004069.pdf-0-Unnamed_3
Genes (48): AIFM1, AIFM2, AKT1, ANAPC1, ANAPC10, ANAPC11, ANAPC13, ANAPC16, ANAPC2, ANAPC4, ANAPC5, ANAPC7, APAF1, APC, ARAF, ARHGAP19, ATM, ATR, AURKB, BAD, BAK1, BARD1, BAX, BBC3, BCL2, BCL2A1, BCL2L1, BCL2L10, BCL2L11, BCL2L14, BCL2L2, BCL3, BCL6, BID, BIK, BIN1, BIRC2, BIRC3, BIRC5, BIRC6, BIRC7, BLK, BMF, BNIP3, BNIP3L, BOK, BRAF, BRCA1

Column: ppat.1004069.pdf-0-Unnamed_6
Genes (48): BRCA2, BTRC, CABIN1, CASP1, CASP10, CASP12, CASP2, CASP3, CASP6, CASP7, CASP8, CASP9, CCNA1, CCNA2, CCNB1, CCNB2, CCNC, CCND1, CCND2, CCND3, CCNDBP1, CCNE1, CCNE2, CCNF, CCNG2, CCNH, CDC16, CDC20, CDC23, CDC25A, CDC25B, CDC25C, CDC27, CDC42, CDC42EP4, CDCA8, CDK1, CDK10, CDK11A, CDK11B, CDK13, CDK16, CDK2, CDK3, CDK4, CDK5, CDK6, CDK7

Column: ppat.1004069.pdf-0-Unnamed_7
Genes (48): CDKN1A, CDKN1B, CDKN1C, CDKN2A, CDKN2B, CDKN2C, CDKN2D, CEBPA, CEBPB, CENPF, CFLAR, CHEK1, CHEK2, CKS1B, CKS2, CPEB1, CUL1, DAP, DAXX, DIABLO, DLG1, DLG3, DLG4, E2F1, E2F2, E2F3, E2F4, E2F5, E2F6, E2F7, ECT2, EGR1, EIF4EBP1, ENDOG, EP300, FADD, FAS, FASLG, FLT3, FOSL1, FOSL2, FOXO1, FOXO3, FOXO4, FZR1, GABPA, GADD45A, HDAC1

Column: ppat.1004069.pdf-0-Unnamed_8
Genes (49): HDAC2, HDAC3, HRAS, HRK, HTRA2, HUS1, ID1, ID2, ID3, ID4, IGF1, IGFBP3, IRF1, IRF2, IRF3, IRF4, IRF8, IRF9, JUN, JUNB, KAT2B, KIT, KLF10, KLF4, KLF5, KLF6, KRAS, MAP2K1, MAP2K2, MAP3K5, MAP3K7, MAPK1, MAPK14, MAPK7, MAX, MCL1, MDM2, MDM4, MEF2A, MEF2B, MEF2C, MEF2D, MGA, MKI67, MNAT1, MXD1, MXD3, MYB, MYC

Column: ppat.1004069.pdf-0-Unnamed_9
Genes (47): NAIP, NCAPD2, NCAPG, NCAPH, NFKB1, NFKB2, NOL3, NRAS, NUSAP1, PCNA, PEA15, PKMYT1, PLK1, PMAIP1, PPARA, PRKAR1A, PRKAR1B, PRKAR2A, PRKAR2B, PRKDC, PRPS1, RAC1, RAD1, RAF1, RALA, RALB, RALGDS, RB1, RBL1, RBL2, REL, RELA, RELB, RGL1, RGL2, RHEB, RHEBL1, RHOA, RING1, RPS6KB1, RPS6KB2, RRAS, RRAS2, SCRIB, SFN, SKP2, SMAD1

Column: ppat.1004069.pdf-0-Unnamed_10
Genes (48): SMAD2, SMAD3, SMAD4, SMAD5, SMAD6, SMAD7, SMAD9, SMC2, SMC4, SNRPE, SOD2, SP1, STK11, SUV39H1, TACC3, TCL1A, TERT, TFDP1, TFDP2, THAP5, TNFRSF10A, TNFRSF10B, TNFRSF1A, TNFRSF21, TNFRSF25, TNFSF10, TP53, TP53AIP1, TP73, TRADD, TRAF2, TRIM25, TSC1, TSC2, TSC22D1, TTK, UBE2C, UHRF1, WEE1, XIAP, YWHAB, YWHAE, YWHAG, YWHAH, YWHAQ, YWHAZ, YY1, ZMIZ1
